Paper: PMC11299766
Source: Rummagene, which extracts columns of genes from supplementary tables. Genes are given as human symbols even where the study used another organism, and not in the table's order.

Column: ijo-65-03-05671.nxml-Table_I-Target
Genes (11): ROCK2 VEGFC CLIC1 RUNX2 RAD21 TRIM29 KIF22 ZNF611 IGF1R DICER1 LMNB2
